Gene lists read by software from the paper's tables and supplementary files (Rummagene). Names were converted to human gene symbols, whatever the organism studied; row order is not kept.

Genes (5): BRAF, ERBB2, FGFR2, KRAS, RET
Column: cancers-16-00879.nxml-Table_1-Genetic_Alterations

Paper: PMC10931393
